Source: Rummagene, which extracts columns of genes from supplementary tables. Genes are given as human symbols even where the study used another organism, and not in the table's order.

Genes (1152): RBP1, ARPC1A, TRA2B, HSPA5, PHF2, RPL26, MYEF2, ALYREF, STMN1, SRRM1, ATIC, RRBP1, CCAR1, PHF10, POLR2A, H1-10, GNAI3, NONO, SMARCD2, SRSF2, ZCCHC3, RBBP7, AKAP17A, MYL6B, CCNK, GSTP1, ANP32A, ZNF579, CXCR4, SMC1A, SRSF10, FUBP3, PJA2, MAP7D1, YWHAH, GNL2, CORO1B, ACP1, HSPA4, MOV10, DDX27, AP2A1, STIP1, CHD7, PFKM, EIF4G1, LIG3, FAU, FAF2, DOCK7, SNRPF, AP2M1, KRT1, THOC7, MED7, SRPK1, NUP107, RPS28, RPL38, SCAPER, ZCCHC8, RANBP2, SRSF5, PRCC, KMT2A, RPS14, LSM6, PMEL, EWSR1, LEO1, SERPINH1, MYO1C, SCAF4, RPL28, ARID3B, TARDBP, PHF5A, TPM4, PPP2R2A, LSM7, CRNKL1, PML, SLC25A5, THOC3, ISY1, SNRNP48, CPSF6, SRPK2, AP2A2, GAPDH, NSF, GART, ZMYM4, EPB41L2, TP53BP1, UBE2M, CCN2, LSM14B, CWC25, CPSF7, STAU2, CTNNA1, MYO6, STRN4, FLII, PTGES3, SF3A3, TUBB, SMARCC2, PHRF1, KPNB1, DYNC1I2, MAP6, RPL10A, PRPF31, ONECUT1, PPP1R12A, HNRNPK, GPKOW, MED4, EIF3D, NUP210, EDC4, PCM1, VIRMA, MYO18A, UBAP2, CEBPZ, NSRP1, PPIL3, TAF2, SMARCC1, NAT10, SRP68, MYO1B, CAND1, RPS10, HNRNPUL1, HNRNPH1, ACTL6B, SRSF6, TMOD3, TUFM, CCT7, KIAA1217, ACLY, EBNA1BP2, ERH, SNU13, DPYSL4, FASN, HNRNPU, GNL3, CHAMP1, DARS1, SYNCRIP, MYO5B, NOVA2, CKB, ATAT1, ZC3H6, GCN1, PPM1G, CMAS, ACTG1, BCL7A, CDK5, CHLSN, SLC25A3, ITIH4, G3BP1, SUGP2, RSRC1, LSM2, PRDX2, LTV1, TMPO, RPS3, SF3B6, PQBP1, PARP1, GNB1, DHX16, RPL17, SURF6, ADH5, ATAD3A, RPL30, RABL6, AQR, KLHDC4, RUVBL2, MAGED2, CAAP1, SRSF3, NCBP2, TSSC4, ENY2, RPS8, CHD4, SNCG, RPL22, CNOT3, RPL18A, KDM5A, FXR1, MSI2, SERBP1, DDX50, EPB41L3, CLIC1, HSPA8, DDX21, HNRNPAB, RAB6A, SRSF4, BIRC2, RBM8A, CWC22, TPM2, CHTOP, CSDE1, U2AF2, HSP90AA1, PRKDC, RPL36AL, SMARCA2, CCT2, SNRPA1, RPL23, MACF1, RACK1, EXOC1, VAPB, SNRPD3, RBM25, LSM5, SAFB2, CORO1C, VANGL2, TMEM33, RCC2, SORBS1, SON, ARID2, NUMA1, KPNA2, SLC39A7, GNAI2, HMGA1, XRCC1, CCN1, SF3B5, TPPP3, NEFM, GFOD2, THOC2, FARSA, MED17, ZNF318, RSL1D1, DYNC1H1, TPM3, ZFR, DHX30, RAB5B, ARGLU1, CWC15, COPG1, HNRNPA0, RPL8, BICRAL, RPA1, SNRPD2, PRP4K, DDX6, SORBS2, RERE, RPL27, ZMAT2, ACTR2, MED19, BOLA2, COPA, EIF2B4, DDX54, SART3, GLYR1, MED26, H1-3, RRP9, COIL, LYAR, H2BC14, PPP2CA, EIF4A1, MACROH2A1, CDC5L, SARNP, WDR37, PRPF38A, ACTR3, PSMC1, POP1, PRPF8, H1-2, BPTF, PRPF3, BRD7, YWHAB, ATXN2L, PPIB, MED21, UGDH, SNRNP70, ATP5F1B, RBM5, HMGA2, WDR77, PUF60, SRSF7, PPIL4, CNOT1, VGF, UBAP2L, RPL18, PGM3, ZFP37, EPB41L1, PDCD7, ATP5F1C, GNL1, TTN, MED14, SRP14, BAG2, YTHDC1, RAB14, APC2, RPS4X, COPB1, YWHAZ, PRMT5, AUTS2, NUP214, FYTTD1, XRCC6, TUBA1C, CACTIN, PHB1, SNRNP200, RBM39, DCAF7, GNAS, NOP58, NUFIP2, NEFL, RPL11, PRDX1, POLR1A, RPS15A, TFIP11, DDX1, KLC1, EIF1AX, MTA1, WBP11, NAP1L4, PALLD, SRSF11, PSMC4, EIF4A3, ATN1, RPS27A, HSPD1, RALY, HNRNPR, TAF10, CAPZA2, PRKRA, C1QBP, SLC25A13, SMARCE1, RPL21, HSPB1, AHCTF1, CDC40, PPP1CB, HYOU1, SF3B2, REPIN1, PGD, PSMC2, MICAL1, KRT2, RAI14, SF1, FLNC, RPL32, GPSM1, SYMPK, RPS16, NUP153, FKBP8, TTC28, RPL3, RPL9, CRMP1, ADNP, RPL36A, FSCN1, ADAR, MAP7, ELAVL2, TAF9B, NUP35, H1-5, EIF2A, APOBEC3F, PNN, U2SURP, SNW1, CAMK2D, PRRC2B, MYL6, PNISR, MAGED4, RPS11, GPATCH4, DLAT, DSG1, DST, RPL4, LUC7L3, LSM8, CCT5, DDX18, CCDC12, TUBA1B, RAB10, CCAR2, BAZ1B, RO60, RPL6, CTNND1, UPF1, FLOT1, KPRP, RPS9, NOP10, SCAF8, TOP1, PLEKHA6, THOC5, KNOP1, CCT3, LMNB1, PSMC5, NRDE2, WDR82, PRPF40A, ARHGAP21, TAF3, YBX1, DSC1, CTCF, PCBP1, WRAP53, RBMX, DDX39B, IGF2BP2, WDR5, DHX9, ELOC, MYBBP1A, TJP1, RRP1B, FMNL2, C11orf98, MPRIP, CBLL1, RPS20, TAF8, AFAP1, SNRPC, RPS18, ZC2HC1A, OGDH, TECR, RPL29, NOC2L, PSMD2, ILF2, ZNF768, RBBP6, RIF1, GTF3C3, DCX, DHX35, SST, PLRG1, CENPV, PSMC3, TAF15, EMD, CDKN2AIP, HTATSF1, PFKL, MEX3B, NUP98, P4HA1, PCMT1, MBD1, PRMT1, CASC3, RPL7, RPL27A, RPL36, MBD3, PHF6, XRN2, SF3B3, RNH1, NOP56, LARP4B, CCT8, TMOD2, PCNP, FLNA, DDOST, RPSA, LLGL1, CTTNBP2NL, CDK13, MAP4K4, CPNE1, KRT18, SRSF12, MYH9, ACOT7, SRSF1, CRABP2, XAB2, ENO2, PDIA6, EIF4G3, ZNF326, MEX3A, RSBN1, RAN, ACACA, SMU1, RPL35, ZC3H14, DCLK1, NOL12, DNAJA1, VAPA, PYM1, MFAP1, BACC1, LIN28A, POLR1G, EIF4G2, SUGP1, KIF5B, CARHSP1, RPL34, ABCF1, DPYSL5, LRCH2, BTF3, MTREX, TDRD3, SPTBN2, MYH14, MCM7, PUM1, STT3B, RPS13, SF3A1, GSK3B, CHGA, SPATS2L, BUD31, MTCL2, OTUD4, NKTR, ZC3HAV1, BUD13, LAMB1, MAPRE1, EIF3A, CEP170, PELP1, NSUN2, SRSF8, RBM14, SYF2, RBM34, PPP1CA, UBTF, PBRM1, CRACD, SRSF9, MAGOHB, DDX23, IGF2BP1, SENP3, RALGAPB, UBXN1, CPSF3, HP1BP3, AEBP1, ELAVL3, NOC3L, PDLIM1, RANBP1, XPO1, ACSL4, SNRPB2, LSM4, DCTN1, EPB41, SNRNP40, SFPQ, RPL12, TRIM71, C1orf35, MAP1A, SART1, ZFP62, THRAP3, MATR3, PAFAH1B3, TWF1, SF3B4, TRA2A, NCBP1, TUBB8, ZNF219, CCDC9, HNRNPLL, PSPC1, KIF21A, LDHA, SNRPE, ATP2A2, ACTN1, YARS1, CWF19L2, LUC7L, CKAP5, PRPF38B, CNOT2, XRCC5, PRPF4, ZC3H18, ZNF207, MLF2, CBX3, ZRANB2, RHOA, SNRPD1, RBM33, BICRA, PHGDH, CTTN, UPF2, ACIN1, RNPS1, TBCB, SAP30BP, LRRFIP2, SLC25A11, HNRNPC, SURF4, SNRPA, U2AF1, RRP12, RPL37A, DCD, MSI1, MACROH2A2, PTBP1, RPL7A, DSP, NHP2, DDX41, CIRBP, PPP2R1A, HELLS, RBM28, TUBB4A, CFAP20, SFSWAP, PRPF19, CCDC86, SSRP1, YWHAE, TRO, WBP4, AIDA, SUB1, WSB2, MED6, MLEC, SMARCB1, MTDH, SPEN, POLR1F, SRRM2, FRG1, PRRC2C, EIF6, KHDRBS1, CECR2, CKAP4, DHX8, ZCCHC17, HNRNPH3, PAXBP1, RAB18, GPATCH1, DYNC2I1, YWHAG, RPL14, IDH2, ZNF48, HNRNPF, CPSF1, ZNF638, ASF1A, PRPH, GAP43, CDK12, POTEE, BTF3L4, RPL37, AP3B1, EIF5B, MEX3C, PAICS, SSH2, PTBP3, RPS23, LSM12, SPTBN1, RPS12, H4C1, RUFY3, RING1, EEF2, ATP2B1, TF, RPL35A, GNB2, SSB, CHERP, CPSF4, TXN, HUWE1, PLEC, AARS1, ACTB, ZC3H4, PDCD11, RPS27, RAI1, SRP9, CANX, FBLL1, RPS17, OLA1, RBM15, HDGFL2, DYNC1LI1, FXR2, UCHL1, SPON1, TOP2B, AHCY, PTBP2, FNDC3B, CAPZB, CORO1A, DPYSL2, ENO1, CARM1, PGK1, LDHB, FDFT1, FBL, ACTL6A, ARPC4, ELAVL1, RTCB, TBC1D10B, SAFB, EFTUD2, CLASRP, EIF2AK2, UBA1, CNOT7, MAP2, IDH1, SUPT16H, SNIP1, TAF5, ERLIN2, ELOB, STAU1, POLR2B, G3BP2, MYO1D, ZC3H11A, NASP, MED31, SEC16A, HSPH1, COPE, RPS2, NCOR1, EIF3I, ARHGEF2, HELZ2, BRD4, DHX15, SMNDC1, ARID1A, HNRNPDL, PRKAR2A, ILF3, ADD1, MYO5A, VAT1, SBSN, GPX1, BCLAF1, RC3H2, RPS5, PSMD3, CCT6A, GAR1, DPYSL3, RPL15, RBMX2, GATAD2B, CSNK1E, PSMD11, POLDIP3, SRP72, CNN2, SETD2, VIM, ARPC2, EEF1D, ZC3H13, SCAF1, RPS3A, GPATCH8, PRDX5, PHB2, NTN1, PEG10, CSE1L, CAPRIN1, SF3A2, POM121C, WDR83, RPL24, PGAM1, EPB41L5, CPVL, LMNB2, UQCRQ, NUCKS1, ZC3H7A, PKM, PUM2, NCOA5, SF3B1, H1-0, CHD6, CTPS1, RALGAPA1, RBM22, IGF2BP3, ATP5F1A, ACAP1, HSP90AB1, ANKRD11, HMGXB4, EIF5, SMG6, GRSF1, HNRNPM, TUBB2A, MED18, GTPBP4, RPN1, SLU7, TMEM201, RBMXL1, RUVBL1, RPL13, INA, HACL2, HNRNPA3, RPS6, SUGT1, MAPRE2, UBR4, CFL2, RPL10, CBX5, THOC1, RBM4, CHD3, RPL5, RP9, SAP18, TCP1, LAMC1, HDAC1, HNRNPD, CNN3, RBM10, P4HB, CFL1, INO80B, NOP53, MARCKSL1, RTN4, KIF5C, MAP2K2, DNAJC9, AP3S2, SNX18, LSM3, AP3D1, RCN2, RSBN1L, MTPN, DDX17, MAP1B, ACTR1A, LAMA1, FAM120A, CNOT12, MYH10, OPA1, NCBP3, CCT4, WTAP, PFN2, KIF1A, IK, EEF1G, BUB3, EXOC4, RPS25, GANAB, LARP1, RSRC2, R3HDM1, RPL13A, ANK2, SULF1, SPTAN1, GATAD2A, SRRT, LRRC47, DPY30, LUC7L2, HSPA9, PFN1, MCRIP1, XRN1, ZNF316, MARK3, STRAP, TPM1, BCAS2, RPL23A, DBN1, RPS19, R3HDM2, VCP, RNPC3, DBNL, HBS1L, ARL6IP4, NUDT21, TRIM28, PPIG, SREK1, KPNA3, CLTC, TNRC6B, CCDC124, NOLC1, RPLP2, RALYL, RBBP4, CALML5, VDAC2, YBX3, SMN1, MAGED1, PDIA3, STMN2, TUBB2B, LBR, YWHAQ, RPL26L1, ELAVL4, FTSJ3, WDR1, TAF7, HNRNPL, PDHA1, SMARCA1, ZNF512, AP3S1, CRABP1, PSMC6, RPL31, HSP90B1, AP3B2, HSPE1, SVIL, PIN1, PPP1R9B, CLTA, NUP93, IMPDH2, NKAPD1, RBM17, RPL19, TMA16, SRRM4, LIN28B, RNF214, JUP, SNRNP27, VARS1, PCBP4, PRPF6, DICER1, WDR33, ATP1A3, H1-4, NUCLEOLIN, MED8, TUBB3, NOP14, CD2BP2, DDX3X, ZNF668, CSNK2A2, COL18A1, RPS15, KHSRP, TUBB4B, GNAQ, TAF6, STRBP, ENOX2, NKIRAS2, SMARCD1, USP42, MED1, DLST, NES, DKC1, SLC25A6, DDX46, HIC2, DDX5, TAF9, BRD9, DSTN, FUS, NACA, KIF26A, FLNB, DCTN2, SLTM, HPX, USP39, AKAP8L, MRPS15, MTCL3, USP10, CPSF2, HDAC2, KPNA1, NPM1, SMARCA5, ZNF22, LSM14A, PGAM5, HNRNPA2B1, PPIA, ATXN2, SMARCA4, HNRNPUL2, USP5, MAP4, PWP1, CSTF2, CAPZA1, KLC2, PRRC2A, RPS7, PABPN1, TCOF1, PYGB, MEX3D, THOC6, TCERG1, ZNF609, ANKHD1, CCNL1, TAF4, AIP, RIOK1, PABPC4, TAF1, ACTN4, MTA2, SRRM3, MTHFD1, PEX5, HMGB2, PEX14, RALGAPA2, BDH2, RBM12B, AKAP9, ETFB, DDX24, GTF3C1, FMR1, MDK, ZFP91, NEDD8, RPS24, FIP1L1, BAZ2B, RRS1
Column: FEB2-599-3047-s002.xlsx-Proteomics_Data-Unnamed_32

Paper: PMC12599624
